Paper: PMC7812972
Source: Rummagene, which extracts columns of genes from supplementary tables. Genes are given as human symbols even where the study used another organism, and not in the table's order.

Column: NIHMS1657017-supplement-7.docx-0-Proteins
Caption: regulated by hypusination, and 20 more displayed the similar sequence with only one substitution (**Table S6**)
Genes (35): ACOD1, ACSL1, ASS1, BST2, CAV1, CCL5, CD14, CLEC4E, CMPK2, DERPC, EHD1, GBP2, GBP4, GLRA1, ICAM1, IFIH1, IFIT2, IFIT3, IKBKE, IL1A, IL1B, IRGM, ISG20, NAA40, NINL, NOS2, OAS1, PLD3, RREB1, RSAD2, SRPRA, STAP1, STAT2, TNF, UPP1

Column: NIHMS1657017-supplement-5.xlsx-Sheet1-Unnamed_2
Caption: proteins significantly upregulated in response to H. pylori in cells without and with GC7 (**Table S4**)
Genes (50): ABI3, ACOD1, BLVRB, CA13, CADM1, CD14, COX6C, CPD, CSF1R, CTH, EHD1, EHD3, FADS1, FGD2, GCH1, GMPR, IKBKE, IL1B, IRGM, ITPR3, KCTD12, KCTD16, KIF11, LACTB, LCP2, LIMA1, MT-CO2, MYO1D, NAA40, NADK, NDC80, NLRP3, NOS2, OAS1, PBK, PEAK1, PHYH, PLD3, PLEK, PRDX5, SASH1, SDHB, SRPRA, STAP1, TDG, TFRC, TNF, TNIP1, UPP1, YIF1B
